Paper: PMC8237105
Gene lists read by software from the paper's tables and supplementary files (Rummagene). Names were converted to human gene symbols, whatever the organism studied; row order is not kept.

Column: iovs-62-7-21.nxml--Gene
Caption: using the NCBI Primer BLAST system and the primers sequences are detailed in the **Table**  Primer Sequences of Human and Mouse Lysozyme and Beta Actin GenesHumanLYZCCL2VEGFaTGFB1THBS1IL6IL1BTNFACTBMouseLyz2
Genes (8): ACTB, CCL2, IL1B, IL6, LYZ, TGFB1, THBS1, TNF
